Paper: PMC8695379
Gene lists read by software from the paper's tables and supplementary files (Rummagene). Names were converted to human gene symbols, whatever the organism studied; row order is not kept.

Column: 41374_2021_Article_679.nxml--Public_ID
Caption: with Hcy. The results showed that 1751 genes were differentially expressed (microarray fold change ≥**2**)  Microarray analysis of the downstream genes of macrophages overexpressing FABP4Rap1aCCL8CXCL10JAK1JAK2JAK3STAT1STAT2STAT3STAT5aSTAT5bSTAT6SOCS1SOCS3SOCS5SOCS6
Genes (13): STAT3 JAK3 STAT6 JAK2 SOCS3 CCL8 SOCS6 STAT1 CXCL10 SOCS5 SOCS1 STAT2 JAK1
